Paper: PMC8462126
Source: Rummagene, which extracts columns of genes from supplementary tables. Genes are given as human symbols even where the study used another organism, and not in the table's order.

Column: medscimonit-27-e931475.nxml--Genes
Caption: 15 downregulated genes were identified. The list of key modules genes is shown in **Table 2**  The 9 upregulated and 15 downregulated key module genes identified by MCODEMAGT4AMXRA8APOA2CCR7ACKR3GPC4MAGEA12MAGEA1MAGEA6FSTL1IGFBP3IGFBP7CYR61FBN1CKAP4NMUGNAI2GNG11WNT5ADKK1JUNCTGFSRGNBGN
Genes (23): CCN2, WNT5A, FBN1, FSTL1, GNG11, ACKR3, IGFBP7, MAGEA6, CCR7, MXRA8, MAGEA1, GPC4, BGN, APOA2, GNAI2, SRGN, CCN1, MAGEA12, DKK1, CKAP4, JUN, NMU, IGFBP3
